Paper: PMC10550956 (part 3 of 3)
Source: Rummagene, which extracts columns of genes from supplementary tables. Genes are given as human symbols even where the study used another organism, and not in the table's order.

Column: 41467_2023_41912_MOESM4_ESM.xlsx-Supplementary_Data_8-Supplementary_Data_8_MR_and_colocalization_analysis_for_gene_expression_in_whole_blood_and_COVID-19_outcomes; 41467_2023_41912_MOESM4_ESM.xlsx-Supplementary_Data_8-Unnamed_1
Caption: splicing events in lung and 26 transcriptional splicing events in whole blood which influenced COVID-**1**  Supplementary Data 1-9
Genes (25): ABO, ADAM15, ATP11A, CCT3, DAP3, DPP9, EFNA1, ENTREP3, GBA1, GBGT1, GLMP, MTX1, MUC1, OAS1, OAS2, OAS3, PAQR6, PMF1, RPH3A, SCAMP3, SEMA4A, SLC25A44, SMG5, SYT11, THBS3

Column: 41467_2023_41912_MOESM4_ESM.xlsx-Supplementary_Data_9-Supplementary_Data_9_Genomic_ranges_used_to_calculate_CPM
Caption: splicing events in lung and 26 transcriptional splicing events in whole blood which influenced COVID-**1**  Supplementary Data 1-9
Genes (6): ATP11A, DPP9, MUC1, NPNT, OAS1, PMF1
